Paper: PMC12827949
Gene lists read by software from the paper's tables and supplementary files (Rummagene). Names were converted to human gene symbols, whatever the organism studied; row order is not kept.

Column: 41467_2025_67539_MOESM3_ESM.xlsx-Supplementary_data_6-Supplementary_Data_6_Cytokine_concentrations_and_source_information
Genes (27): TNFSF8, IL12B, CXCL12, LTA, TNFSF13B, CD274, BTLA, CCL21, TNFSF14, IL18, CXCL13, FGF2, IFNG, CCL17, TNF, IL15, CXCL14, CCL22, CCL5, IL13, CCL19, CXCL9, IL27, CXCL11, IL6, CXCL10, CD28

Column: 41467_2025_67539_MOESM6_ESM.xlsx-Fig_4a-Luminescence_measurements_were_obtained_using_the_CellTiterGlo_assay_as_described_in_Methods; 41467_2025_67539_MOESM6_ESM.xlsx-Supplementary_fig_10b-Luminescence_measurements_were_obtained_using_the_CellTiterGlo_assay_as_described_in_Methods
Genes (35): LTA, IL1B, CCL19, HBEGF, DLL1, IL21, CXCL13, CCL17, CCL5, SPP1, CXCL14, TNFSF13B, CXCL12, CCL22, IL10, IL6, IL15, CXCL10, CCL21, TNFSF14, TNF, IFNG, CSF1, FGF2, IL16, CXCL9, IL18, IL27, IL12B, CD28, TNFSF8, BTLA, CD40LG, IL13, CXCL11

Column: 41467_2025_67539_MOESM6_ESM.xlsx-Supplementary_fig_10a-Luminescence_measurements_were_obtained_using_the_CellTiterGlo_assay_as_described_in_Methods
Genes (32): CCL21, CXCL14, CSF1, CXCL13, CCL17, SPP1, BTLA, HBEGF, CCL5, DLL1, CXCL10, TNFSF8, CXCL12, CCL22, IFNG, IL27, CD274, LTA, CCL19, IL15, IL6, CXCL11, TNC, IL13, CXCL9, IL10, TNFSF13B, TNF, FGF2, IL18, TNFSF14, CD28
